Source: Rummagene, which extracts columns of genes from supplementary tables. Genes are given as human symbols even where the study used another organism, and not in the table's order.

Genes (105): PDE11A PRKCQ SSBP3 TXK RUNX3 UBASH3A KLK8 LYPD6B BOLL ARMC7 THEMIS CD226 CAMK4 ABHD8 ABTB2 CD6 RAB11FIP4 F2RL1 CD96 VIPR1 GSTP1 THY1 SPN LEF1 EHHADH MLLT3 AAK1 CD247 CTSW TOX SH2D1A LAT DZIP1 ZAP70 APOL3 LCK RAB27A SLA2 RUNDC3B AMPD1 ACSBG1 SNTB1 CXCR6 SKAP1 CD3G ZDHHC15 BICDL1 FRMD8 CHST10 HDHD5 RINL CD27 CD7 AXIN2 NBEAL2 ZNRF3 BDH1 TBC1D22B BCL2 CD5 TRAT1 KLHDC1 IKZF2 ABCB9 SIT1 BCL11B IL2RB NT5E SLC16A5 MBOAT1 ACP3 ENTREP3 SYTL2 TNIK CD3E RNF32 DAPL1 TMIE NLRC3 FYN STK39 CD160 CBX4 NMB CNGA1 ARL4C GALNT6 INPP5B ITK NSG2 SPATA13 SYTL1 HCST GATA3 TNFRSF25 TCF7 RAVER2 RAB37 CD28 SH2D2A ALS2CL MTA3 CD3D IFT80 GPR83
Column: ncomms10717-s6.xlsx-Tcell_mod18_Jojic-Description
Caption: Supplementary Data 5Tables for all adaptive immune system cell type marker gene sets tested for enrichment of sex-differential expression

Genes (105): RAB11FIP4 IFT80 TRAT1 SPN THEMIS CD3E ACSBG1 LCK CD3G RNF32 CD226 TOX SKAP1 TNFRSF25 ENTREP3 CD6 RUNX3 MLLT3 FRMD8 NLRC3 BICDL1 DAPL1 RAB27A EHHADH HDHD5 PRKCQ KLK8 RINL LEF1 SYTL2 AXIN2 RAVER2 ABCB9 CD96 TCF7 TBC1D22B AMPD1 GATA3 LAT ZAP70 CNGA1 CD7 ALS2CL AAK1 NBEAL2 ACP3 CD5 SLA2 ZDHHC15 GPR83 CD247 SPATA13 DZIP1 STK39 CD160 BCL11B ARMC7 MBOAT1 CD27 CTSW SYTL1 RUNDC3B IKBKE SSBP3 SLC16A5 CXCR6 LYPD6B UBASH3A PDE11A SIT1 ABHD8 BCL2 MTA3 ABTB2 CHST10 BDH1 CAMK4 CD3D ZNRF3 F2RL1 SNTB1 KLHDC1 CD28 VIPR1 CBX4 TXK RAB37 APOL3 SH2D2A TMIE THY1 GSTP1 ARL4C INPP5B BOLL FYN HCST TNIK NMB ITK IKZF2 SH2D1A GALNT6 IL2RB NT5E
Column: ncomms10717-s6.xlsx-Tcell_mod18_Jojic-Co-expression_module_associated_with_T-cell_lineage_regulators_Jojic_et_al_2013
Caption: Supplementary Data 5Tables for all adaptive immune system cell type marker gene sets tested for enrichment of sex-differential expression

Genes (30): HEYL CKB CDH1 GPR34 SLC25A33 ADAM19 GLP1R PPP2R2C ADRB1 OSGIN1 B4GALNT2 EPCAM ASB2 TSPAN9 CABLES1 TSGA10 HIC1 APOL3 BEND6 QPCT GPR55 LAG3 GPR160 ITGAE GRB7 CCR3 GALNT3 CD200R1L B3GALT5 ITGAD
Column: ncomms10717-s6.xlsx-gdTcell_mod65_Jojic-Description; ncomms10717-s6.xlsx-gdTcell_mod65_Jojic-Co-expression_module_associated_with_gdT-cell_lineage_regulators_Jojic_et_al_2013
Caption: Supplementary Data 5Tables for all adaptive immune system cell type marker gene sets tested for enrichment of sex-differential expression

Genes (57): ETV5 HRH4 CCR4 CRIPTO HSPA4L TRPM6 FAM124B RBPMS WFIKKN2 IL4 CORO2B NTRK3 ITGB3 LZTFL1 NANOS1 ALS2 GPR15 NAB2 TOX2 CCR9 IL21 CAP2 B4GALNT4 EYA2 TUBA8 IL17RB MPP4 CNTNAP1 CHAD ANKRD6 PODNL1 LY6G5B DIPK2A DNMT3A OR1F1 MEX3B TMOD1 NRGN TACC2 RAB4A ICOS ATP8A2 HECTD2 IL7R CRMP1 NRN1 CHDH SLC27A6 CCR8 SOX13 CPA3 BMP7 SLC15A1 ZBTB16 PHETA2 HIVEP3 PDCD1
Column: ncomms10717-s6.xlsx-gdT_NKT_T4_cell_mod56_Jojic-Description
Caption: Supplementary Data 5Tables for all adaptive immune system cell type marker gene sets tested for enrichment of sex-differential expression

Genes (58): MEX3B TUBA8 PODNL1 NANOS1 TOX2 DNMT3A ETV5 CAP2 B4GALNT4 TMOD1 CPA3 RAB4A CORO2B HSPA4L CCR4 ZBTB16 SOX13 DIPK2A IL4 ITGB3 NTRK3 CCR8 OR1F1 IL17RB CHAD MPP4 NAB2 SLC15A1 ICOS CRIPTO BMP7 CNTNAP1 FAM124B LZTFL1 ATP8A2 HECTD2 IL7R ANKRD6 EYA2 PHETA2 CCR9 ALS2 CHDH CHN2 HRH4 WFIKKN2 TRPM6 RBPMS TACC2 NRGN LY6G5B SLC27A6 GPR15 HIVEP3 PDCD1 NRN1 IL21 CRMP1
Column: ncomms10717-s6.xlsx-gdT_NKT_T4_cell_mod56_Jojic-Co-expression_module_associated_with_abT-cell_lineage_regulators_Jojic_et_al_2013
Caption: Supplementary Data 5Tables for all adaptive immune system cell type marker gene sets tested for enrichment of sex-differential expression

Genes (52): PRRG1 RORC TDRKH BEND4 CUX1 GSE1 SSBP2 DNAI4 METTL27 LRIG1 SNRK SPO11 TIPE1 DUSP4 PRKCB SOCS1 ZNF354C FBXL12 PPP1R3B ARPP21 ARSI NEIL1 FAM241A COLQ DGKE NCK2 PDZD4 AGFG2 LIG4 CAMKK1 DNTT PTPRF DCLK2 LDHB MEF2D PHF2 AQP11 PRRT1 ZC3H12B HDGFL3 SLC6A19 CD8A GPR162 TDRD5 GLCCI1 CD8B MAGI3 KREMEN1 IP6K2 MPP7 NOTCH3 RASL11B
Column: ncomms10717-s6.xlsx-abT_cell_mod57_Jojic-Description
Caption: Supplementary Data 5Tables for all adaptive immune system cell type marker gene sets tested for enrichment of sex-differential expression

Genes (51): LRIG1 SSBP2 CD8A PDZD4 AQP11 METTL27 DNAI4 PRKCB IP6K2 PPP1R3B ZNF354C GPR162 FAM241A MPP7 LIG4 ARPP21 PRRG1 DGKE TIPE1 TDRD5 SNRK PRRT1 LDHB PHF2 NOTCH3 BEND4 DUSP4 NEIL1 ARSI PTPRF CAMKK1 COLQ CD8B DCLK2 SLC6A19 MAGI3 FBXL12 GSE1 ZC3H12B AGFG2 SPO11 RASL11B RORC DNTT SOCS1 MEF2D CUX1 GLCCI1 TDRKH NCK2 KREMEN1
Column: ncomms10717-s6.xlsx-abT_cell_mod57_Jojic-Co-expression_module_associated_with_gdT_NKT_and_T4-cell_lineage_regulators_Jojic_et_al_2013
Caption: Supplementary Data 5Tables for all adaptive immune system cell type marker gene sets tested for enrichment of sex-differential expression

Genes (125): IL9R BCAR3 HS3ST1 PYGM CEP68 FCRLA RFX5 TMPRSS3 CTR9 BLNK PXK KCTD3 RNASE12 CARMIL1 DOK3 GFRA1 RAPGEFL1 MYL4 IL12A RHBDF2 SERPINB1 REST LY6D VARS1 OTUB2 ZNF296 BEND5 CD55 TMEM108 FCHSD2 KCTD14 POU2AF1 ELL3 CD79A STOML1 EDARADD PHTF2 BRD3 SIGLEC10 TNFRSF13B DEXI RALGPS2 HLA-DOA ABCB4 BFSP2 NIBAN3 CD19 P2RX3 SNN RNF122 TMEM138 RFTN2 BLK N4BP2 CACNA1E IL5RA FCRL5 BANK1 APOBEC3H FCRL1 CDKL1 POU2AF2 SRPK3 HCRTR2 HMGCLL1 LGR5 VPREB3 CDH17 CHST3 VPREB1 RUBCN EPB41L5 DPP4 EGFL6 IRAK3 PPM1E SORCS2 CHCHD10 PAFAH1B3 NFKB1 ST3GAL1 GPAT3 PHKA1 TNFRSF13C LMTK2 UCHL1 CHST15 PAX5 CACNA1I PIK3C2B EBF1 FRY RSPH9 HLA-DOB MAST4 DENND3 CD22 CHRNB1 BCL7A SPIB MIGA1 IMMP2L ZMIZ2 ABCA5 SH3BP5 AKAP12 CD79B ARHGAP24 BCAT1 FFAR1 SCD GGA2 TCF4 PKIG SDC4 ALPL CAPSL CECR2 ANGPTL1 TMEM131L CYP39A1 MS4A1 FCER2 DENND5B CR2
Column: ncomms10717-s6.xlsx-Bcell_mod33_Jojic-Description
Caption: Supplementary Data 5Tables for all adaptive immune system cell type marker gene sets tested for enrichment of sex-differential expression

Genes (124): CEP68 APOBEC3H TMEM138 STOML1 PPM1E FCHSD2 DENND3 PAX5 PXK NIBAN3 RAPGEFL1 RUBCN IL5RA DOK3 BFSP2 SNN KCTD14 PKIG DPP4 IMMP2L CECR2 CAPSL PYGM FCRL5 TCF4 REST HS3ST1 FRY BLNK POU2AF1 BLK RALGPS2 CDH17 SDC4 PHTF2 EGFL6 FFAR1 UCHL1 CYP39A1 HLA-DOB LMTK2 CR2 CD19 CARMIL1 ABCA5 CD55 RFTN2 DENND5B TMEM108 TNFRSF13C FCRLA MYL4 TMEM131L ST3GAL1 BANK1 DEXI CHST15 TNFRSF13B SPIB TMPRSS3 MIGA1 IRAK3 CTR9 ABCB4 CD79B HMGCLL1 CHCHD10 MAST4 IL9R SORCS2 EBF1 CD79A CD22 HCRTR2 ELL3 VARS1 KCTD3 VPREB1 CHST3 CDKL1 RHBDF2 IL12A FCER2 SH3BP5 AKAP12 BCL7A EDARADD PIK3C2B RNF122 RSPH9 ARHGAP24 RFX5 BCAT1 BEND5 PAFAH1B3 VPREB3 MS4A1 EPB41L5 GGA2 CACNA1E HLA-DOA SRPK3 BRD3 CHRNB1 ANGPTL1 SCD LGR5 PHKA1 GFRA1 CACNA1I ZNF296 LY6D RNASE12 SERPINB1 N4BP2 OTUB2 SIGLEC10 BCAR3 POU2AF2 P2RX3 ALPL FCRL1 NFKB1 ZMIZ2
Column: ncomms10717-s6.xlsx-Bcell_mod33_Jojic-Co-expression_module_associated_with_B-cell_lineage_regulators_Jojic_et_al_2013
Caption: Supplementary Data 5Tables for all adaptive immune system cell type marker gene sets tested for enrichment of sex-differential expression

Genes (38): SLAMF1 ST6GAL1 RETREG1 PPTC7 PLCL2 LBH MIF4GD LIMD1 IKBKB CCR7 INPP5F GPR183 LTA ZC3H12D TLR1 MAP3K1 HLCS PLIN3 CAMK2D DIPK1A RIPK2 BIVM ABCA3 HVCN1 C19orf38 CCR6 XKRX MAPK11 SGMS1 BTLA TBC1D1 ABCA7 NCOA3 TSPAN31 TRAF5 CD72 PGAP1 RNF145
Column: ncomms10717-s6.xlsx-Bcell_mod61_Jojic-Description; ncomms10717-s6.xlsx-Bcell_mod61_Jojic-Co-expression_module_associated_with_B-cell_lineage_regulators_Jojic_et_al_2013
Caption: Supplementary Data 5Tables for all adaptive immune system cell type marker gene sets tested for enrichment of sex-differential expression

Genes (14): STAC2 MYO1E SLC37A2 BHLHE41 TNFRSF8 DIRAS2 MARVELD2 SOX5 TPPP ZBTB32 FAM167A FBXW12 ENPP1 PPM1L
Column: ncomms10717-s6.xlsx-Bcell_mod76-Description; ncomms10717-s6.xlsx-Bcell_mod76-Co-expression_module_associated_with_B-cell_lineage_regulators_Jojic_et_al_2013
Caption: Supplementary Data 5Tables for all adaptive immune system cell type marker gene sets tested for enrichment of sex-differential expression

Genes (1469): USP7 ABCG4 COBL MAP3K12 SLC7A4 BEX1 INPP4A TLK1 USP9X SH3YL1 HECW1 OTUD7A PBX2 NRGN TSPYL5 PPP1R12B GUCY1A1 DNAJB5 TSPYL1 REPS2 CDC42EP3 SYNJ2BP FAM120B NOL3 NETO2 NPY1R PCMT1 TRPV2 CARTPT DNAJC5 YPEL1 FBXW7 TBC1D9 YPEL4 ZMAT4 ZCCHC10 GREM2 LST1 MYCBP2 TRIM32 LRRC4C CAMTA1 CARD10 STMN3 NIPSNAP1 DLG2 PJA2 SYT4 GRIK1 NAGK PPM1E RGS19 OLFM1 RBM24 ZFAND5 CCNT2 GEMIN6 PARP6 TPM3 TM6SF1 GOT1 TMEM35A CLSTN2 RAB3C DOK4 USP12 MOAP1 RPS6KL1 INHA PTBP2 CAMK2A EPHB6 CCBE1 DNM3 PAPOLG OTUB1 CEND1 TAC1 AP1G1 DGKD CYGB NDEL1 NXPH2 STK11 ARHGAP20 ATP2B1 DISP2 SYT16 IRS4 TERF2 AR ARF3 EFNB2 PPARGC1B GRM8 FIBCD1 RIMS4 DCX NPTXR PGR ZIK1 CLSTN1 KHDRBS2 TRPC3 MPPE1 SLC32A1 FOXP1 MAF RESP18 SLC6A15 CCN3 HSBP1 PLS3 PRRG3 IVNS1ABP SLC9A5 PLD3 CTTNBP2 RASGRF1 NUP58 FGF9 TTC3 L3MBTL3 ECEL1 CHODL UBE2O CRH BRAF STOML1 SGTB MYH3 PNPO ITPKA HS6ST1 HERC1 HTR2C TIMP2 CMAS GPR12 DOC2A TRPM4 TTC7B TRPC5 PTPN3 SGPP2 SYNGR1 SYNPR FADS3 DKKL1 MYL4 C1QL3 FAP SLC35F4 ATXN1 OTULINL CELSR3 PLCXD3 ARMC8 ATP6V1C1 PRDM8 MYO5B JPH3 C1QTNF4 CCK KLF16 CAMKV KLHDC2 SCG2 LHFPL5 CBARP EPHA3 KCNMA1 KCTD7 WAC ST8SIA4 RPRM PPFIA2 OPN3 MAPKBP1 ARHGEF7 LMBR1 GPR61 SORBS2 RASL11B KCNJ9 FGF14 RIPOR1 GNG2 ATP5IF1 LCMT1 LIMD2 FBXO45 CACNB1 NEGR1 ESRRG MAGEE1 SNAP91 CCKBR CCDC112 NEUROD6 ASTN2 DNM1 CXCL12 CSNK1E PLXNA2 HSPA12A PGBD5 ATP13A2 APBA1 TNRC6C NTRK2 CALB1 LINGO1 RAPH1 ISL1 ATP8A2 RARB R3HDM2 HARS2 DCK MN1 RPS20 RNMT NUDCD3 S100A10 ACVR1B CCDC71 TES BDNF RELN XKR4 TRO ATP2B2 LY6H THSD7B TSHZ2 ACTL6B TIPE1 AP2M1 NCAM1 HIPK3 HCN1 PRMT2 ESR1 MEF2A CDADC1 ST3GAL5 FNBP1L EBF3 TMEM158 RHBDL1 VAMP2 GABRA5 SORCS3 KCNAB1 AHI1 RGS4 RTN4RL2 RERG IQSEC2 LMTK2 SP8 ATP10A WDR54 RGS2 CCDC9 TMTC4 GRIA1 MKRN1 C4orf54 RGS17 MAP6 FHL2 ARHGAP6 PITPNM1 NSF DENND3 KLHL22 KIF3B ZBTB10 STX3 BASP1 SERTAD4 AP2A2 ARG2 HCRTR1 REEP2 IFT88 TCF20 ADAMTS3 TMED8 ARMCX4 ACSL5 SP4 SNRPD3 TBR1 VDAC3 EFNA3 SPRYD3 KCNA4 MAPK1 GPR6 DHPS NPR3 SLITRK1 SLC30A3 GRK6 PRRT3 FGD5 PLCH1 OGFRL1 TESC MAP4K5 LRRC3 GLCCI1 NDRG3 PTEN RAB3D ALDH1B1 CAMTA2 VGF SSTR2 ARRB2 SEMA3A WNT4 SERBP1 TFPI RLF FOXJ3 SLC7A1 BRD8 BAIAP2 LRRTM3 CPEB3 UBE2B KCNMB4 RAB3A NTF3 ACOT9 CHD5 PCSK2 DPP10 NRN1 CAMK2N2 SFXN3 TNKS2 RTN1 KCNT1 ADAR GRIA4 ARID4A TRPM2 SNAP25 COL6A1 MYO1B EXOC6 KLHL12 DBN1 FAT4 JAZF1 SLC2A6 COCH TBC1D25 RASGEF1A KALRN CNNM1 FEZF2 STAU2 CSTF3 TAMALIN LIMK2 USP15 PPP1R11 PRKAR2B KCNMB2 TBCA IMPDH1 PRKCG ZCCHC12 CRHR1 NEUROD1 STXBP5L ZDHHC23 MACROH2A2 VSNL1 CAMK2D KLF5 GARNL3 GDA MPP3 CACNA2D1 ASXL1 NELL1 TXNRD2 THUMPD1 CDKN1A DDX5 SLC1A6 SPINT2 UCHL5 CDS1 LONRF2 ARK2C HTR3A GRM7 PLCB4 DLEU7 CDK5R1 AFF3 CNIH3 MYADM DEF6 PEG3 GRB10 GSPT2 RAB26 FRMD3 SESTD1 CDH8 SYNPO NIP7 LMO3 ACSL4 KCNB1 TSR2 LRFN2 DIRAS2 HS3ST5 MINAR2 ARMCX3 ATP6AP2 LPL IQSEC3 EGR3 PSIP1 TMEM64 FBXW9 NPNT ERC1 NEDD4L PRUNE1 SCN2B ABTB3 PSD GPR85 TSPOAP1 CBLN1 CDH9 ZBTB11 HOOK2 GNG3 RNF14 GAD2 PLXND1 SCN4B RAB27B CD99L2 AP1S3 SSTR4 SLC36A1 EGR4 NTSR1 PDZD4 JPT1 RNF187 TRIM46 VAV2 ATP6V1G2 DDN IFNGR2 NPTX1 SPOCK1 ACTR3 EIF4A2 SNCB AAK1 SYP PRPF31 B4GALT5 VASH2 SLC22A3 CALM2 BBS5 CCNI CPNE6 FABP3 PCDHB4 GLCE NDN GRIP1 ATRNL1 ARMCX2 SLC8A1 CDKN2D GDAP1L1 CROCC CLDN2 KRT73 FOXP2 PNMA2 SPOCK2 CDC42 ACTN2 OGN UAP1 GABRD VPS13C UBE2J1 GNAQ AP3M2 ZNRF2 UBE3A PRPH CHRFAM7A SLC2A14 RNF11 PPP2R5C FRAT2 CAMK1D WFS1 RNF157 GNB5 UBE2V2 EFNA5 AMPH FAIM2 LSM8 EPHA7 UNC5D PITPNA CNTN6 EGR2 ARHGAP25 KHDRBS3 NOCT KCNQ5 JAKMIP1 GNB1 NUCKS1 SPTBN2 GRIN1 SCN1A SLC17A6 LY6E ATF2 MMP17 PPP1R1B LSM11 GMPS PPM1H SLC25A14 PRKAR1B TNIK SLCO5A1 ADSS2 RANGAP1 ARPC3 PLXNC1 LAMB1 THOC1 OLFM3 SMOC2 SLC60A1 FANK1 APPL1 DOCK3 B4GALNT4 TRIM67 COL8A1 KCNC1 LANCL2 KLHL29 TIAM1 SLC12A5 CACNA1A ATP6V1D RHOF BOK CREG2 MAPK8 TRIM66 GNAL B4GALNT1 MARVELD1 FLOT2 RXRG KCNA5 PANX2 CHRNA3 WDR47 PLCXD1 INA FBXO7 FBXL16 STXBP5 TASP1 CHM PSMC6 NETO1 GDI1 SSX2IP XRN1 SLC7A3 SSBP3 MOXD1 ANXA7 YKT6 CACNG5 JPH4 RGS11 ZBTB45 APAF1 SMARCAL1 B4GALT6 YTHDF1 PCDH19 PDE1A MBD5 TTC19 AMZ2 BTBD6 GUCY1B1 RGS7BP FST MAPRE2 CHL1 TNPO2 SCN2A DSEL TFR2 TRPC1 KIDINS220 DIRAS1 SCOC HPCA RHEBL1 CAMK1G RND1 PPP3CB TH DENR ZYG11B FRY PREP RIMBP2 PNMA1 LCK GRAMD1B ATP2A2 PDZD2 SPOCK3 RGS9 THY1 CYB561 SMYD5 CPNE5 DPYSL5 MEF2D NOS1 FBXO11 DLX1 ICA1 AP3B2 TIAM2 OXTR PPP2R5E CX3CL1 RTN4R GPRIN3 SOSTDC1 CADPS2 RYR2 DTL SMARCA1 LRRC3B COL19A1 B3GALNT1 CCDC106 KLHL8 GMCL1 XKR6 ZMYND19 OCIAD2 ARMC9 CITED2 CHAC1 LRCH1 PYHIN1 PGAM5 AKAP6 DMXL2 L1CAM CHGB RAB6B RBM43 PPP1R13B VEGFD KCNV1 CD34 YWHAG TRIM33 CHRM1 PEX5 TMEM87B ITPR1 GSDME MCTP1 CELSR2 YWHAB PACS1 CUL2 TTC9B FYTTD1 FBXO9 TRIM23 GFRA2 TACR3 ELOC ENC1 ATP6V0A1 RASGRP1 CNIH2 ZNF804A INPP1 NRIP1 PHF13 CPNE8 PPFIA4 ADD2 SYT5 PLXDC1 NAP1L3 ATP6V0C GRM2 NDFIP1 PPP3CA ST8SIA3 RAB3B UGCG PCSK5 USP46 VWA5A ANKRD13D INPP5F MGAT4B GPR88 PAQR9 TLN1 VIP CDH13 FLRT3 NEFM RGS10 CHCHD4 RAB14 PTHLH NFX1 SLC9A6 CACNG3 TMEM41A MKX GAP43 TRPA1 SLIT3 BCAS2 PLK2 PRRT1 KCNH2 KCTD8 SCG5 GTF2H5 ZMYM3 EPHB2 RTN4RL1 RFLNB USP11 USP13 CHRNB2 TSPAN13 GLRA2 PODXL2 SGIP1 SLC29A4 SNCA EGFL7 CACNA2D3 NPAS4 CYS1 RASGRP2 NDUFA10 ACVR2A CYP4X1 GNL3L CASD1 UNC13A ATP1A3 SLU7 PLA2G4E PROKR2 TRAPPC6B GALNT9 NTNG1 RIT2 CHMP2B YWHAZ TSHZ3 USP14 HTR7 KL BAIAP3 NCOA7 USP43 CBLN4 SERGEF FXYD5 MLLT11 TSPAN5 MTMR4 RPL23 FBXO25 GNL1 LEFTY1 ATE1 SETD4 MCUB CADM3 PTGER3 HAP1 SV2B PGM2L1 PRPS2 SLC39A10 RASSF3 SVOP WSB2 ARMCX1 HTR5A SCN3A SPTBN4 HOMER1 YWHAH STK32C RSPO2 FBXL2 CCDC32 OSBPL5 CAMK2B CADPS GPSM1 PAIP1 SPIN1 GPR135 DGCR8 RAI14 KIF5C DRD1 PWP2 MAL2 TMEM74 RPRML ANKRD12 WDR37 PLVAP GPRIN1 SUSD2 EEF1A2 SLC6A17 LYSMD4 ARFIP2 EPC2 RAB9B LGI2 SLC7A14 RYR3 TMEM183A TRAPPC5 DPF1 CPNE4 CNTNAP4 ADCY7 CLIP1 RBMS3 TARDBP DENND2A JAKMIP2 OSBPL6 IL1RAPL2 SEZ6L2 CPNE7 SYNGR3 MSC USP33 MGST3 QTMAN CRABP1 NUB1 RTF1 ADARB2 GPRASP1 ACTR3C PRKCE RBP4 ATP6V1B2 TNNC1 MARK1 RASGEF1C ENO2 DPYSL3 RBBP6 ACHE ACO1 CYP46A1 MKRN3 SS18L1 SNX16 CNTN3 CABLES2 SLC2A13 PIP5K1C BBS4 SYT9 HPCAL1 TMEM121B ADCYAP1 KLHDC1 NDRG4 DGKZ SRPK2 MPPED1 SEMA3C LDB2 EML5 NCK2 SIPA1L1 PCDHB3 RGS8 NRSN2 NAP1L5 MAP3K5 GABRA1 RAB11FIP5 CYP26B1 SYNJ1 TTL CDKL2 NICN1 POLR1G SYT13 HS3ST2 SETD5 KIFAP3 USP34 RAD23B BYSL MGAT5B CACNA1C RUSC1 NR4A3 B3GALT2 VWC2 AGTPBP1 ASPH EPHA4 MAST1 NNMT FXYD7 PDE4D CALCA KCNIP4 CAMKK2 FBXO31 KCNIP2 PTPN5 KCNQ2 GNAZ CHORDC1 TRIM37 CACNA1H ST8SIA6 PDIK1L IRAK1BP1 NR4A2 ICA1L RHOT1 PTPRR SMPD3 NXPH3 CRYM HOOK1 LRFN5 ITGA3 CABP1 REEP1 CCDC120 NPTN NPY CALB2 NECAP1 ISYNA1 LRRTM4 TLN2 NPY2R TRAFD1 PTK2B ARL15 PNCK FKBP1B PNOC SLC66A2 SLC26A4 PIGK CNR1 CBX6 SLC4A10 CLSTN3 CACNB3 GBA2 IGF1 SHOC2 STC1 SERPINI1 SACS NCDN TUBG2 GAB2 CLIC6 GRIA3 KCNAB2 SAE1 MEF2C NANOS1 PCBP3 KCNJ3 MYH10 SLC4A3 GNG13 SIDT1 WDR17 GABRA3 CYRIB HAS3 KCND2 WIPF3 CHGA SYN1 GSK3B TUSC3 MYT1L ME3 SF3A1 CAMSAP1 GRIA2 NPY5R SH3GL2 R3HDM1 HS6ST2 CTNNA2 NARS1 PRKAB2 ZWINT FBXO41 PCP4 ARAF DBNDD1 HRK KCNF1 CGREF1 SCN3B MAPK10 NFATC2 BSN ABCC8 FKBP3 PTPRN2 EXOC3 HCFC1 GCNT2 RAB3IP NTS MATK GDAP1 PDGFB CYB5R1 CAMK4 GABRB3 GAD1 NOVA2 TSPYL4 FADD ATG9B MAPK8IP2 ADARB1 KCNQ3 CHD3 RIMS1 TBPL1 NAPB IRGQ ABLIM3 ZRSR2 SLIT1 DLGAP4 ERGIC2 WDR48 PLCXD2 CXXC4 DHX57 TMEM169 WDR77 NFYB DIPK1B LMO7 PRICKLE2 YLPM1 PLXNA1 ISLR2 CACNB4 SLC25A22 EIF4E2 PTGS1 TMOD3 TRPC4 AJAP1 SULT4A1 SEC61A2 ETS2 MTMR7 DCN FOSL2 ATP2B3 PPP1R14C TMEM179 STRBP CACNA1B SYT1 SUB1 BTBD10 BRSK2 PCDHAC2 OLFM2 NECTIN3 INPP4B STX1A KBTBD7 CNTNAP2 GGA2 LZTFL1 USP29 SEZ6 RTN2 ARHGDIB MAPT RASL10A EPM2AIP1 DCUN1D5 CSRP2 RAPGEF2 DGKG RUFY2 ICAM5 MAT2A AP1S2 HERC3 SLF1 FAM81A HKDC1 LMO1 CALN1 NRG3 MAGI1 KCNC2 ITSN1 HACE1 MSRA CCNC CDH15 LRRFIP1 NAP1L2 ST8SIA1 TPM1 CPLX3 ST8SIA2 RABGAP1L CLIC5 DYRK2 PENK GPR22 CHMP1B NXPH1 HSPBP1 KIT CDH22 CYP11A1 RPS6KA2 PJA1 RAC3 GRP AKT3 SLA HSPH1 CD200 PRKAA2 HK1 MAP4 RGMB DAPK1 SFRP4 TAFA2 EVL DLG3 LRP11 UBE2Z FLRT2 DGKE MTMR9 LRRC24 ELMOD1 PIM2 NEFH MAP3K9 CRMP1 IPO4 SSBP2 SMS SLC7A8 NALF2 CNTN4 GPR39 DUSP4 MMP24 NOS1AP LIN7A PTPRN NEXN GRM5 NRXN3 PRKACB ARMC10 ABI2 TUBA1B SMARCA2 TACC2 PKIA KLHL1 AP2B1 MYO5A PAPPA2 GABRG2 DLAT CRIM1 TMEM130 MCF2L RANBP6 BCL11A CGN IFIT1B KCNS2 PHTF2 HABP4 SH2D5 SYT7 EPHA5 AK5 LMO4 FSTL5 TTLL1 NBEA MADD SAMD12 RUNX1T1 NUCB2 ABLIM1 CBFA2T3 ASNS PKIB BACE1 CORO1A NMNAT2 STXBP1 RPS15A PRMT8 BEX4 GPR26 MECP2 SPTAN1 RHOBTB1 DNAJB6 ENTPD4 UCHL1 AMN XPR1 ST6GAL2 UBE2N HSDL1 WNT9A CACNA1E MAX NKRF KIAA0408 SLC7A2 CACNB2 ANK1 FLNB FCHO1 CBLN2 HPCAL4 WDR6 IDH3A NELL2 KCNK12 PMAIP1 DNAJC6 ENSA RAB40B CPLX2 KCNH1 TMEM132A TTR C12orf75 ADISSP LGI1 DNAJA1 CHCHD6 STMN2 DLG4 NOL4 FGF12 SPATA2L KLHDC8A UBE3C RPH3A ZMYM2 TRHR ARMC6 TUBB3 NRIP3 CACNG2 ADCY5 NRSN1 G3BP2 RIMS3 NAV3 CSNK1G1 CDH7 SYNE1 CAND1 RHOV KCNT2 EID1 GABARAPL2 REM2 ARHGDIG LIN7B KIFC2 SLC17A7 SLC24A3 SLITRK4 PREPL HIVEP2 PGRMC1 GFOD2 HTR1B STMN1 TRHDE PRSS12 PCDH8 KIF3C PPM1A MAPK11 MAP2K4 KIF3A CHPF TTC9 COX6A2 OSBPL3 PPA1 DNM1L CNKSR2 CIAPIN1 ATP6V1A MYO9A NAPG PLPPR4 SEH1L HAPLN4 NHLH2 CISH PDLIM7 THBS2 SNX10 PLPPR2 PDE2A TRIM3 CTXN1 GOLT1B SATB2 CPLX1 SLC6A7 BCL11B FILIP1 BAG4 NCALD ELAVL4 NAT14 LRRTM1 PPP2R2C OPRL1 HIVEP3 LHX9 SEC23A CRHBP C1QTNF2 NPTX2 SEMA3E ZSWIM1 ZIC1 SULF1 SST EPHA8 BID SCN8A PCNX1 RIC8B MAP9 CACNA1G FGF13 EHBP1L1 RBBP7 ADCY1 TANC2 ETV6 CHN1 RUFY3 FSD1 LYPD1 TAFA1 DYNC1I1 YME1L1 HDGFL3 PIP5KL1 CDKL1 PACSIN1 DSP LHFPL4 RAMP3 DPP6 COL6A3 PCLO RIN1 PDE10A RFXAP NSD3 ITFG1 GPR83 ELAVL2 DUSP8 ARHGAP15 MYL6B UBE2D3 ERC2 DR1 GNE PFKP FHOD3 TOMM70 PTPRK IKZF4 ELP3 PLCL2
Column: ncomms10717-s5.xlsx-Neurons_Cahoy-Description
Caption: Supplementary Data 4Tables for all neural cell type marker gene sets tested for enrichment of sex-differential expression

Genes (1477): SEMA3E ISL1 GNAQ VPS13C SORBS2 FYTTD1 ZCCHC12 STC1 C1QL3 SEMA3A KCNH1 CACNA1H PFKP KRT73 SLC66A2 ST8SIA6 FST GPR88 KIAA0408 FADS3 CAMKV ZIK1 LANCL2 CHGA ARL15 KCNAB1 DOK4 OPRL1 TMOD3 ATP2A2 HOOK1 SLC6A7 NSD3 VIP GABRB3 G3BP2 PRUNE1 MAST1 DLG4 CROCC RIT2 ABCC8 GLCCI1 RAB9B TRIM66 VASH2 TUBG2 SGIP1 RYR3 UBE2B GRIA1 FOXJ3 RAPH1 RPS20 ATP6V1D EGR3 ENO2 CCDC9 NUP58 PRKAB2 IFT88 TNNC1 CLIC6 ARHGAP20 WNT9A ATP1A3 GRAMD1B HTR2C ACHE DNAJA1 TTC3 CRYM LHFPL4 SSBP2 TBPL1 DOCK3 PTPRN2 CACNA2D3 SLC4A3 EPC2 CNIH2 GJA5 FHOD3 GPSM1 VWC2 GLRA2 EPHA8 PPA1 FBXL2 LRRC3 NDRG3 CBX6 R3HDM1 CCDC112 PACSIN1 EVL CACNA2D1 KCNMB2 SAE1 EXOC3 RASL10A CABLES2 RGS9 SERPINI1 GSK3B ATP2B1 CPEB3 ELP3 ENTPD4 YWHAG PEX5 ETV6 PRMT2 KCNQ2 MAF SLC60A1 ARPC3 EFNB2 DLX1 CACNB4 CDH15 PLXNC1 TAC1 CARTPT PNCK SCN1A PPP1R12B PNOC SOSTDC1 CYP11A1 KCNK12 CBLN4 SLC6A15 SNX10 RAB6B GPR85 CAMK2B KIF3A GNL3L NCOA7 GDA AP3B2 SGTB PREPL RHOF GAD2 RIN1 AP1S2 KCNA5 CALB1 SERBP1 LY6E NPY YPEL1 THSD7B ZSWIM1 INPP5F PACS1 YLPM1 TTC19 PLCL2 SP8 DISP2 NPTX1 REPS2 ZMYND19 MAP3K12 KIF5C KIFAP3 NTS CNTN4 ARHGAP25 KIDINS220 ACTR3C ATP2B3 GFRA2 IRGQ FBXW9 ARF3 ACVR1B HTR1B AGTPBP1 TSPOAP1 SACS ARHGDIB SRPK2 ACOT9 KLHDC1 CRHBP LIN7B CTTNBP2 PAK6 CALM2 USP14 PLD3 ABCG4 HRK TMEM121B FBXO9 DBN1 CNTNAP4 PSMC6 TRAPPC6B ACTN2 PHF13 CARD10 ST3GAL5 BRSK2 KCNC2 DLAT CMAS MN1 NAGK IGF1 PJA2 MADD LPL NPTN HERC1 INPP4B ATE1 YKT6 STX3 TESC TUSC3 CDH8 PRSS12 SCN3B SLC1A6 SLIT1 DSEL MLLT11 CNKSR2 DR1 CHD3 TRIM3 NEUROD6 PGM2L1 RASSF3 SEZ6L2 COL6A3 SYNGR3 RANBP6 AAK1 PPP2R5C ATF2 TSHZ2 FRAT2 ADCYAP1 NXPH2 SCG2 BRD8 HS6ST1 CHRNA3 CRH OLFM1 NPTXR RLF CSTF3 TASP1 NCALD SLITRK1 DDN SNAP25 GOT1 PPFIA4 ABLIM1 L3MBTL3 STMN1 EHBP1L1 TM6SF1 KBTBD7 PCDH8 STOML1 KCNMB4 CDKN2D USP33 MPPED1 CYS1 RHEBL1 KCNC1 C1QTNF4 CXXC4 SCOC TNPO2 SOD2 USP7 OSBPL5 NAP1L2 PLCB4 MKX PBX2 CHMP1B GABRA5 PRKCG CRMP1 CYGB FXYD7 CNTN3 RNF187 PRKAR1B ARMCX4 INPP1 BID ARMCX2 CELSR2 NRN1 TSPAN13 DPP10 PGRMC1 ARMC8 LRRTM1 ITPKA DNAJC5 COL6A1 ANKRD12 PLCH1 ENSA UBE3C BYSL ARAF CPNE6 EPHA3 RAC3 GNAZ FSTL5 KCNIP4 ACVR2A TPM3 FILIP1 CITED2 CAMK1G ZMYM3 CHD5 TMEM74 LHX9 TMEM35A CCK DUSP8 USP34 STK32C SLC17A6 SLC9A6 PDZD2 TNIK PTHLH PCSK2 USP15 NRIP3 IVNS1ABP PLVAP GDI1 MMP17 HS6ST2 PLXDC1 CACNG5 PITPNA ACTR3 PTEN ABI2 RIPOR1 RPRML RGS10 DIRAS1 HS3ST2 RERG MYO9A TBC1D25 CAMK1D CDH9 GLCE CPNE4 USP13 RAD23B PRDM8 NAPB CXCL12 SLC26A4 BBS4 GAB2 TMED8 PITPNM1 RGMB GNB5 KCTD7 CHCHD6 DMXL2 SLC7A8 PLXND1 SFXN3 YWHAB CHORDC1 PCDHAC2 OSBPL6 RNF157 ARRB2 LY6H STX1A TBC1D9 MAP3K5 NALF2 CIAPIN1 HTR3A SMYD5 ATP2B2 STAU2 RNF11 NSF DENND3 SLC9A5 TRHDE MAP9 ABLIM3 SLF1 PENK ARHGEF7 CAMKK2 ZBTB45 MINAR2 RAB3C CBARP NEXN GAP43 SOCS7 RAB14 COBL AP2B1 NELL2 SF3A1 RAB3IP MKRN1 PPARGC1B ERC2 CHAC1 FCHO1 ASNS TRAFD1 MGAT4B PPM1E PDIK1L DGKZ RBM43 MTMR4 PRKAR2B SULT4A1 CHL1 NAP1L5 INPP4A RAB3A IFIT1B ANK1 KIF3C PARP6 ATP6AP2 LMO4 KCNAB2 SMS POLR1G PPP3CA SEMA3C UBE3A SYNJ1 ETS2 TRIM67 ST8SIA3 PPM1H SYT5 TAFA1 LRFN2 PLS3 GAD1 SLC24A3 HACE1 BRAF DLEU7 PIP5K1C PRMT8 PIM2 UBE2O CNR1 TRPM4 LCK L1CAM TNKS2 VGF FBXO31 SLC8A1 TLK1 NEFH NAV3 NUCKS1 PLXNA1 SYT16 NPR3 ST8SIA4 ITPR1 MCF2L RASGRP2 SVOP ADCY7 CHPF CPLX3 HCFC1 SNRPD3 MARK1 KLHDC2 HSPBP1 USP12 NPY2R ARMC10 CRIM1 EIF4E2 HSBP1 PDZD4 LMBR1 LZTFL1 CX3CL1 PCDH19 CGREF1 PCP4 ICAM5 ZMAT4 CAMTA2 MTMR9 SNCB COL19A1 TTC7B CEND1 RFXAP SYT4 OGN MYH3 DPF1 RANGAP1 FBXO25 SEH1L ACSL5 SLC30A3 CYP46A1 SLC17A7 HPCAL1 ATRNL1 TIMP2 PCMT1 GTF2H5 HCRTR1 MPP3 NOCT TSPYL4 RGS8 SHOC2 RARB GNG3 YTHDF1 PAPOLG ELMOD1 ATG9B RGS17 EEF1A2 KCNA4 ANXA7 SLC29A4 TES ADAMTS3 MACROH2A2 RND1 PIGK ZRSR2 PHTF2 HPCAL4 YME1L1 PEG3 NIP7 LRRTM3 XRN1 GABRG2 PTGER3 SCN4B YWHAZ RTN4R OLFM2 BEX1 RTN4RL2 SLC36A1 SPOCK1 NFYB ATP6V1C1 ZDHHC23 UBE2V2 WAC AJAP1 GUCY1B1 DIRAS2 CHM CDK5R1 NOVA2 PNMA2 FBXO41 CBFA2T3 LONRF2 USP46 CAMK2N2 KLHL12 SCN2A SLCO5A1 TACR3 CHCHD4 MAT2A APPL1 CDKN1A MAPK11 NXPH1 STXBP5 SST KLHL1 FGF13 ADSS2 SSTR4 CHMP2B AKAP6 STXBP1 NOL3 UCHL1 NDFIP1 TMEM183A CPLX2 RPS6KL1 UBE2Z DPP6 TSHZ3 CCNC PRKACB UAP1 NEFM SLC2A6 DENND2A SLC25A22 NUCB2 RTN1 RGS2 NTSR1 ATP6V0A1 PYHIN1 PAIP1 DNM1 PGAM5 TRPC5 HOOK2 KCNT1 ADISSP NDUFA10 PPP1R13B ARMC6 RUSC1 AMN MEF2C LYSMD4 UGCG CLSTN2 ESR1 DGKG NUDCD3 TFR2 TMEM169 BSN THY1 CABP1 ATP6V1B2 DHPS KCNH2 RNMT NR4A3 ST6GAL2 SNCA CGN RASL11B PLA2G4E UCHL5 TACC2 SMPD3 GRM5 EID1 HSPA12A HERC3 ST8SIA2 TRIM46 CCDC71 KLHL8 PKIA ARHGAP15 OGFRL1 CD34 ABTB3 FKBP3 MYO5B JPT1 LMTK2 ATP5IF1 SLU7 HTR5A RAI14 XKR6 SLC32A1 PPM1A FBXO11 HTR7 PRKAA2 LHFPL5 SMARCA1 CYP4X1 TANC2 TTL ACO1 KLHDC8A BOK HAS3 RSPO2 NMNAT2 KCTD8 DNAJB5 SYT9 LDB2 SV2B LIMD2 RTN2 TMTC4 LRRC3B SCN3A HARS2 TRAPPC5 NARS1 ZFAND5 VAV2 RASSF5 WDR17 LRFN5 JAZF1 AP3M2 SSBP3 TMEM179 RPL23 RXRG OTUB1 DUSP14 SULF1 SPTBN4 SLC7A4 S100A10 WDR77 CDH13 GGA2 PGBD5 TIAM2 FHL2 MSRA TTR MAL2 PPP3CB TTC9 FRMD3 PRPH AFF3 GPR26 RABGAP1L CALN1 GRIA3 SEC61A2 ARMCX1 RAB3D ICA1 BBS5 FBXO7 IMPDH1 SUSD2 CISH KCNMA1 XPR1 MKRN3 HKDC1 KLF5 JAKMIP1 LINGO1 DYNC1I1 DGCR8 FAP HIPK3 CLIC5 GRK6 NETO2 STMN2 CRABP1 NFATC2 FRY KLF16 STMN3 PKIB GPRIN3 CHN1 C12orf75 LRP11 PTK2B LRCH1 MTMR7 SORCS3 JPH4 SSTR2 TTC9B KHDRBS2 KCNQ3 FANK1 PPP2R2C SYNE1 ESRRG INA MAPRE2 RGS4 PCLO HIVEP3 CD99L2 FAM81A CACNB2 FKBP1B SLC7A14 RUFY3 NANOS1 B3GALNT1 FOSL2 PDLIM7 KCNS2 THUMPD1 PNMA1 DUSP4 IL1RAPL2 ASTN2 CPNE5 CNTNAP2 DBNDD1 THBS2 KLHL23 GRIN1 GNE SH2D5 ISYNA1 CD200 BTBD6 OTUD7A DCX DLG2 FLRT3 CCDC106 NRGN NRSN2 MAP6 SPTBN2 TMEM87B THOC1 GUCY1A1 SPATA2L EGR2 B4GALT5 CLDN2 UBE2J1 NCAM1 TOMM70 PLCXD3 GPR135 GRIK1 KCNIP2 GRP GSPT2 NCK2 OLFM3 SYNPO LMO3 NR4A2 HSDL1 CDC42EP3 RIMS1 CSNK1E NHLH2 CAND1 SEZ6 COX6A2 GABRA3 LRRC4C TRPA1 RELN PCBP3 DGKD CACNB1 CAMSAP1 CADPS2 ITGA3 CACNA1A AHI1 EIF4A2 AP1G1 FLRT2 RAB40B FSD1 OTULINL CALB2 GPRASP1 LYPD1 UBE2N CTNNA2 CCKBR SPRYD3 SCN8A SLC39A10 TIAM1 SYNPR SP4 SCG5 GABRA1 B3GALT2 STXBP5L PTPRR PWP2 WIPF3 TRO TMEM64 LAMB1 GPRIN1 PLK2 SS18L1 AMPH ADCY5 ATP6V1G2 PGR ASPH NRXN3 PAPPA2 B4GALT6 CDS1 TLN2 MGST3 TPM1 CHRFAM7A MOAP1 NECAP1 TRIM23 MEF2D KCND2 SLC4A10 CCDC120 TAFA2 DEF6 MAPK1 SEC23A TRIM33 RAB3B OSBPL3 ERC1 PTGS1 AK5 SSTR3 REEP2 CACNA1G NPAS4 SLC25A14 TRPM2 VSNL1 FGF12 FOXP1 SPOCK2 CHODL NICN1 SYT7 GNB1 CADPS PMAIP1 RIMS3 SPIN1 PSIP1 NPY1R ITFG1 XKR4 NAA38 HAPLN4 GDAP1 RHOBTB1 SLC12A5 IQSEC3 USP9X CNTN6 TARDBP CDKL1 DRD1 FNBP1L KIFC2 ATP6V0C WDR48 ACSL4 STRBP ZCCHC10 RTF1 CCBE1 NOL4 EPM2AIP1 PRKCE HAP1 EML5 TCF20 GPR61 NRG3 PLXNA2 TXNRD2 PPP2R5E MAPT CSRP2 ADARB1 EBF3 CAMTA1 NEGR1 SIDT1 ADCY1 TRPC3 PTPRN PCDHB4 CAMK4 TSPYL5 KCNT2 RUFY2 TBR1 CPNE8 CACNG3 FXYD5 LGI1 RASGEF1A RUNX1T1 OPN3 PAQR9 GSDME SLC35F4 ICA1L LRRTM4 MYO5A GALNT9 UBE2D3 NTRK2 WNT4 NDN NCDN FABP3 DLGAP4 IKZF4 PTPN5 RPRM VEGFD MARVELD1 FAT4 DPYSL5 CADM3 IRS4 RESP18 FBXW7 SH3GL2 RAMP3 TAMALIN SUB1 NPY5R RASGRF1 MAPK8IP2 MAPKBP1 NPTX2 WDR37 SETD5 CACNB3 WDR6 DAPK1 DHX57 CCNI LIN7A RIMBP2 OCIAD2 BCL11A NAT14 DENR SMARCA2 TMEM41A OXTR RAB27B PCSK5 ZMYM2 DGKE FADD PJA1 CSNK1G1 TSPYL1 HSPH1 ENC1 VWA5A CHRM1 LGI2 TMEM132A GRM8 ZWINT ATXN1 NNMT LRRFIP1 TRPC4 GBA2 EPHB6 CAMK2D SYN1 KLHL22 DDX5 RPS15A RBP4 DNM3 B4GALNT4 ECEL1 JPH3 FIBCD1 PCNX1 MBD5 IPO4 NOS1AP TERF2 GREM2 HCN1 FBXO45 KL FBXL16 USP43 CYB5R1 CDH7 KHDRBS3 HS3ST5 CASD1 AKT3 MAPK8 ST8SIA1 PLCXD1 REEP1 CCNT2 CPNE7 RGS7BP ATP6V1A CACNA1B TTLL1 CHGB NXPH3 RYR2 SYNJ2BP NDEL1 NRSN1 MAGI1 GNL1 DCN RPH3A SIPA1L1 BTBD10 CLSTN1 CDC42 GPR83 GNAL NTNG1 TRHR RGS19 BAIAP3 KLHL29 TCEAL6 RFLNB SESTD1 CYB561 PSD NEUROD1 EXOC6 DYRK2 ADD2 ZNRF2 ALDH1B1 CCL4 ARID4A ACTL6B ELAVL4 NIPSNAP1 GDAP1L1 FAM120B PLCXD2 RBBP7 APBA1 TNRC6C DLG3 EGR4 MATK GPR39 SPOCK3 NRIP1 SERTAD4 PREP PDE2A ZBTB11 GABRD NEDD4L HK1 SATB2 PDE10A SYT13 TLN1 PDE1A DSP SGPP2 FLOT2 CALCA CACNA1E LIMK2 HIVEP2 IRAK1BP1 BAG4 GRIA4 KCNQ5 CTXN1 CUL2 FGD5 WFS1 SYNGR1 MAP4K5 COCH SSX2IP SYP SLIT3 CYRIB CACNA1C FEZF2 DIPK1B NTF3 PPFIA2 GPR12 NOS1 TMEM130 SLC22A3 TMEM158 PDE4D EPHB2 SAMD12 CNNM1 IFNGR2 GRIA2 KCNV1 CBLN2 PODXL2 NFX1 BCL11B C1QTNF2 NELL1 CYP26B1 RNF14 YPEL4 GPR6 RAB11FIP5 NPNT DOC2A RBBP6 EPHA4 GNG2 WDR54 MGAT5B SFRP4 NECTIN3 ATP13A2 GNG13 AP2M1 MAPK10 SRGAP2 LEFTY1 ATP8A2 HECW1 KIF3B IQSEC2 MMP24 MEF2A FAIM2 KCNB1 SETD4 USP11 BDNF NAP1L3 SCN2B QTMAN SLC6A17 CRHR1 AMZ2 EFNA5 CDKL2 EPHA7 RIMS4 TRPC1 TUBA1B CLIP1 GRM7 KCNJ9 DTL ARMC9 CNIH3 HABP4 DKKL1 DNAJB6 PTPRK GRB10 ANKRD13D PRPS2 FGF14 MECP2 CCDC32 B4GALNT1 TSPAN5 CDADC1 BAIAP2 RBM24 GMCL1 SLA MYADM DNAJC6 SLITRK4 MAX DNM1L MYL4 ARHGAP6 GMPS LCMT1 ASXL1 ADARB2 USP27X ZBTB10 BACE1 RHOV GRIP1 MYL6B CAMK2A REM2 CELSR3 YWHAH RIC8B MAP4 HPCA MAGEE1 SNX16 INHA LSM11 MAP3K9 WDR47 SNAP91 SLC7A3 ARHGDIG ARFIP2 RBMS3 NBEA KCNJ3 BCAS2 MYT1L USP29 LMO7 CREG2 MPPE1 SH3YL1 PTPN3 MAP2K4 APAF1 ZYG11B DOC2B CPLX1 PDGFB MYH10 PIP5KL1 COL8A1 FOXP2 PRICKLE2 KIT PRRT3 PPP1R14C WSB2 GRM2 PCDHB16 ERGIC2 SLC2A13 SPINT2 CLSTN3 STK11 MOXD1 RTN4RL1 KALRN AR FGF9 LMO1 SLC7A2 MCTP1 CDH22 RAPGEF2 CORO1A NUB1 ITSN1 LRRC24 RHOT1 RASGEF1C EFNA3 KCNF1 PCDHB3 PROKR2 PPP1R11 ZNF804A NKRF AP2A2 DPYSL3 BEX4 GOLT1B PANX2 SYT1 TBCA GARNL3 GCNT2 TFPI UNC13A RASGRP1 ARK2C VAMP2 PRPF31 DCK CBLN1 MCUB GABARAPL2 R3HDM2 ELOC GFOD2 ADAR EGFL7 HOMER1 RHBDL1 BASP1 GPR22 NAPG VDAC3 ZIC1 TSR2 SERGEF TRIM37 CHRNB2 PNPO IDH3A DCUN1D5 RPS6KA2 PTBP2 MSC NDRG4 SPTAN1 RGS11 ARMCX3 TIPE1 EPHA5 ATP10A SMARCAL1 ELAVL2 LST1 PRRT1 SLC7A1 PRRG3 JAKMIP2 CACNG2 RAB26 NETO1 ISLR2 FLNB SLC2A14 SMOC2 AP1S3 GEMIN6 MYO1B PPP1R1B ARG2 UNC5D ME3 TH MYCBP2 TRIM32 TRPV2
Column: ncomms10717-s5.xlsx-Neurons_Cahoy-Neuron_marker_genes_Cahoy_et_al_2008
Caption: Supplementary Data 4Tables for all neural cell type marker gene sets tested for enrichment of sex-differential expression

Paper: PMC4762891 (part 1 of 8)
